Paper: PMC11460711
Gene lists read by software from the paper's tables and supplementary files (Rummagene). Names were converted to human gene symbols, whatever the organism studied; row order is not kept.

Column: ppat.1012581.s010.xlsx-TCMV_vs_Tmem-nearestGene_name
Genes (71): ZEB2, KCNK9, PDGFA, PIK3R2, TMEM14C, RNF19A, GFI1, TBX21, EEIG1, PSME4, GLRX, SLC6A1, FGR, CHRAC1, SLC17A5, ACTR5, IFT80, RSRC1, ATXN10, LEPROTL1, KLRK1, IL26, GOLGA8N, CERS6, ENG, DIS3, ETS1, BATF3, BAG2, CD28, PRL, RASA1, SCARB2, FBLN7, LMF1, CDK17, PLCG2, HPCAL1, ADRB2, DNAJC11, IDH2, PTP4A2, NEK2, RORC, PRDM16, NPAT, CLDND2, GLTP, PITPNC1, ADGRG5, SPTBN1, S1PR5, RMI1, SAP30, ANGPT2, KLF6, IL5, RAB5IF, TNIP3, TBKBP1, TRIM24, SUPT3H, FUS, ERVMER34-1, PRDM2, COL10A1, DGKD, PIK3R1, SUPT4H1, LNX2, DNAH10
